Paper: PMC9072607 (part 3 of 7)
Source: Rummagene, which extracts columns of genes from supplementary tables. Genes are given as human symbols even where the study used another organism, and not in the table's order.

Column: 13619_2022_118_MOESM2_ESM.xlsx-human_ileum-_Fig_S1A-gene
Caption: and scRNA-seq of human ileum was downloaded from the published data (Wang et al., **2**)  Additional file 2: Table S2. Shows genes in in different cell types of macaque, pig, rat and mouse ileum in Fig. S1
Genes (1760): AADAC, ABCA4, ABCA6, ABCC8, ABCE1, ABCG5, ABHD18, ACE2, ACSL4, ACSM1, ACTG1, ACTL6A, ACTN1, ACYP1, ADAM28, ADAMTS6, ADAMTSL4, ADCY1, ADCY2, ADCY5, ADD3, ADGRE5, ADGRF1, ADGRF5, ADGRG1, ADGRG4, ADH1C, ADH4, ADISSP, ADM, ADRA2A, ADRB1, AGR2, AGT, AHCY, AIF1L, AK3, AKAP1, AKNAD1, AKR1B10, AKR1C1, AKR1C3, ALDH1B1, ALDH7A1, ALDOC, ALKBH2, ALOX5, ALOX5AP, AMIGO2, ANGPTL4, ANK2, ANKRD36C, ANKRD37, ANLN, ANO7, ANP32B, ANP32E, ANXA13, ANXA2, ANXA3, ANXA8L1, APEX1, APH1A, APLP1, APOA1, APOA4, APOB, APOBEC3A, APOBEC3C, APOBEC4, APOC3, APOLD1, APP, AQP1, ARC, AREG, ARFGEF3, ARHGAP11A, ARHGAP11B, ARHGAP8, ARHGDIG, ARID3A, ARID5B, ARL14, ARL4D, ARL6IP1, ARMC9, ARMCX2, ARRDC3, ARRDC4, ARX, ASCL2, ASF1A, ASF1B, ASPDH, ASPM, ASRGL1, ATAD2, ATAD5, ATF3, ATF7IP2, ATIC, ATOH1, ATP10B, ATP2A3, ATP5MC1, ATP5PB, ATP8B1, ATXN2, AURKA, AURKB, AVIL, AVP, AXIN2, AZGP1, B3GALT6, B3GNT6, B4GALNT4, BAALC, BACE2, BAIAP3, BANF1, BAZ1B, BBX, BCAM, BCAS1, BCAS4, BCHE, BCL11A, BCL2, BCL2L12, BCL6, BCL7C, BEST4, BEX1, BEX2, BEX3, BEX4, BEX5, BHLHE40, BICD1, BIN1, BIRC3, BIRC5, BMP2, BMP3, BMP4, BMX, BNIP3, BOP1, BORA, BPTF, BRCA1, BRCA2, BRI3BP, BTF3, BTG2, BTG3, BUB1, BUB3, BZW2, C11orf86, C12orf57, C15orf62, C16orf46, C16orf54, C18orf54, C1QBP, C1QTNF2, C21orf58, C2CD4B, C2orf72, C3, C6orf141, C8G, C9orf152, CA12, CA2, CA4, CA7, CA8, CA9, CABP7, CACNA1A, CACNA1H, CACNA2D1, CACNG8, CADM2, CALY, CAMK2B, CANT1, CAPN12, CAPN9, CAPRIN1, CARHSP1, CASP1, CASP6, CASP8AP2, CAVIN3, CBR3, CBX1, CBX3, CBX4, CBX5, CBX6, CCAR1, CCDC112, CCDC14, CCDC28B, CCDC34, CCDC69, CCK, CCL20, CCL25, CCL26, CCN1, CCNA2, CCNB1, CCNB1IP1, CCNB2, CCND1, CCND2, CCNF, CCNG1, CCNG2, CCNI, CCNP, CCT2, CCT4, CCT6A, CCT8, CD24, CD320, CD38, CD44, CD47, CD55, CD59, CD81, CD9, CD99, CDA, CDC20, CDC20B, CDC25B, CDC25C, CDC42EP3, CDC42EP5, CDC45, CDC6, CDCA2, CDCA4, CDCA5, CDCA7, CDCA7L, CDCA8, CDHR1, CDHR2, CDK1, CDK2, CDK4, CDK5R2, CDK5RAP2, CDK6, CDKN1B, CDKN1C, CDKN2D, CDKN3, CDS1, CDT1, CEACAM5, CEACAM6, CELF3, CELF4, CENPA, CENPE, CENPF, CENPH, CENPK, CENPM, CENPN, CENPU, CENPW, CEP290, CEP55, CEP57, CEP70, CEP78, CERS4, CERS6, CES1, CFAP263, CFAP65, CFB, CFD, CFTR, CGNL1, CHAD, CHAF1A, CHEK1, CHEK2, CHGA, CHGB, CHPT1, CHRNA5, CIRBP, CIROZ, CIT, CITED1, CITED2, CITED4, CKAP2, CKAP2L, CKAP4, CKAP5, CKB, CKLF, CKS1B, CKS2, CLCA1, CLCA4, CLCN1, CLCN4, CLGN, CLINT1, CLMP, CLNS1A, CLPB, CLSPN, CLU, CMIP, CMSS1, CNIH1, CNIH2, CNN2, CNN3, CNNM1, CNOT7, CNTLN, CNTRL, COMMD6, COPS3, COQ8A, COTL1, COX7A2L, CPA2, CPE, CPNE5, CPNE7, CPO, CPS1, CPXM2, CRABP1, CRACR2A, CREB3L1, CREB3L3, CREG1, CRIP1, CRIP2, CRISP2, CRYBA2, CSE1L, CSNK1E, CTBP2, CTDSPL, CTH, CTNNAL1, CTNNB1, CTSC, CTSE, CTSF, CUBN, CXCL1, CXCL11, CXCL2, CXCL3, CXCL8, CXCR4, CYBA, CYBRD1, CYP2D6, CYP3A4, CYP3A7, CYP4A22, CYP4X1, DAB2, DACH1, DAND5, DARS1, DBF4, DBN1, DCAF10, DCTPP1, DDAH1, DDAH2, DDIT3, DDIT4, DDOST, DDX18, DDX21, DDX52, DEFA5, DEFA6, DEFB1, DEK, DENND11, DENND3, DEPDC1, DEPDC1B, DEPP1, DGKH, DHFR, DHRS7, DHRS9, DHX15, DIAPH3, DIMT1, DIRAS2, DIRAS3, DKC1, DLGAP5, DLL1, DMBT1, DMC1, DMKN, DMPK, DNAJA1, DNAJB1, DNAJC10, DNAJC12, DNAJC9, DNMT1, DOCK10, DOCK8, DPY19L1, DPYSL2, DSCC1, DSG2, DSN1, DSTN, DTL, DTYMK, DUSP1, DUSP10, DUSP2, DUSP4, DUT, DYNLT2B, DYRK4, E2F1, E2F2, E2F5, E2F8, EAPP, EBPL, ECT2, EDA2R, EDN1, EEF1A1, EEF1B2, EEF1E1, EEF1G, EFCAB11, EGR1, EGR2, EGR3, EI24, EIF1AX, EIF2A, EIF2S2, EIF2S3, EIF3A, EIF3D, EIF3E, EIF3F, EIF3H, EIF3I, EIF3L, EIF3M, EIF4EBP1, EIF5A, EIF5AL1, EIF5B, ELAPOR1, ELAVL1, ELOVL4, EML4, EMP2, EMP3, ENAH, ENC1, ENHO, ENO2, ENPP3, ENPP7, EPHA4, EPHB2, EPHB3, EPHB4, EREG, ERH, ERI3, ERLN, ERN2, ERO1B, ERRFI1, ESCO2, ESD, ESRP1, ETHE1, ETS2, ETV1, ETV4, EXD3, EXOSC5, EXOSC8, EZH2, F11, F3, FABP2, FABP5, FADS1, FAM107B, FAM111B, FAM120A, FAM151A, FAM161A, FAM174B, FAM177B, FAM181B, FAM43A, FANCA, FANCD2, FAP, FARSB, FATE1, FBL, FCGBP, FEN1, FERMT1, FEV, FFAR1, FFAR2, FGF14, FGF19, FGFR2, FIBCD1, FKBP11, FKBP1A, FMOD, FNIP2, FOLH1, FOS, FOSB, FOSL1, FOXA1, FOXA2, FOXA3, FOXM1, FOXP1, FRZB, FSIP2, FXYD3, FYB1, FZD9, G0S2, G6PC1, GABRA4, GADD45B, GADD45G, GALC, GALNT12, GALNT13, GALNT3, GAR1, GAS2L3, GAS6, GATA6, GC, GCG, GCH1, GCNT1, GCSH, GDF15, GDI2, GDPD2, GFI1, GFI1B, GFPT1, GFRA3, GGCT, GGH, GGT1, GGT5, GINS2, GINS4, GIPR, GJA1, GJB3, GLIPR2, GLIS3, GLUL, GMNN, GNE, GNG13, GNG2, GNL3, GNPNAT1, GOLM1, GP2, GPAT3, GPATCH4, GPBAR1, GPR146, GPR160, GPR3, GPRASP2, GPSM2, GPSM3, GPX2, GPX3, GRAMD1A, GRB7, GRK3, GRSF1, GSG1, GSN, GSTA1, GSTA2, GSTO2, GSTP1, GTF2H3, GTF3A, GTSE1, GUCA2A, H1-0, H1-10, H1-2, H1-3, H1-5, H2AC14, H2AC20, H2AC25, H2AX, H2AZ1, H2AZ2, H2BC15, H2BC9, H3-3A, H4C3, HABP2, HACD3, HAP1, HAT1, HAUS1, HAUS4, HAVCR2, HBA1, HBB, HCK, HDAC1, HDAC2, HDX, HECW2, HELLS, HEPACAM2, HERPUD1, HES1, HES4, HES6, HHEX, HIF1A, HIKESHI, HILPDA, HIPK2, HJURP, HK2, HLA-DPA1, HLA-DPB1, HLA-DQA1, HLA-DRB5, HMGA1, HMGB1, HMGB2, HMGB3, HMGCS2, HMGN1, HMGN2, HMGN3, HMGN4, HMGN5, HMMR, HNF4A, HNMT, HNRNPA0, HNRNPA1, HNRNPA1L2, HNRNPA2B1, HNRNPA3, HNRNPAB, HNRNPC, HNRNPD, HNRNPDL, HNRNPF, HNRNPH1, HNRNPH3, HNRNPK, HNRNPM, HNRNPR, HNRNPU, HOPX, HOXA5, HOXA9, HOXB3, HOXB7, HOXB9, HP1BP3, HPCAL1, HPGDS, HPRT1, HS3ST3B1, HSD17B12, HSD3B1, HSD3B2, HSP90AA1, HSP90AB1, HSP90B1, HSPA1A, HSPA1B, HSPA6, HSPB1, HSPB9, HSPD1, HSPH1, IARS1, IARS2, ICAM1, ID1, ID2, ID3, IDH2, IER3, IFI16, IFI6, IFITM1, IFITM2, IFITM3, IFNE, IGF1R, IGFBP2, IGFBP3, IL17C, IL2RG, IL32, ILF2, ILF3, IMMP1L, IMPDH2, INAFM1, INSM1, INTS6, IPO5, IPO7, IPO9, IQANK1, IQGAP3, IRAG2, IRF1, IRF2BP2, ISG20, ISL1, ITGA1, ITGA2, ITGA6, ITGB3BP, ITLN1, ITLN2, ITM2A, KANK1, KCNE3, KCNH6, KCNJ13, KCNJ6, KCNK10, KCNK3, KCNK6, KCNN4, KCNQ1, KCTD12, KCTD15, KDM1A, KHDRBS1, KIAA0825, KIF11, KIF14, KIF15, KIF18B, KIF19, KIF20B, KIF22, KIF23, KIF2C, KIF4A, KIF5B, KIF9, KIFC1, KIT, KITLG, KLF2, KLF4, KLF5, KLHL3, KLK1, KLK12, KNSTRN, KPNA2, KPNB1, KRABD1, KREMEN2, KRT14, KRT15, KRT20, KTN1, LAMC2, LAPTM4A, LARP6, LASP1NB, LBH, LBR, LCN15, LCN2, LDHB, LDLR, LEAP2, LEFTY1, LGALS1, LGALS9, LGR5, LIG1, LILRB3, LITAF, LMAN1, LMNB1, LMNB2, LMO4, LMOD3, LMX1A, LNPK, LPL, LRATD2, LRP11, LRP12, LRRC26, LRRC75A, LRRCC1, LRRN2, LSM2, LSM4, LSM5, LSM7, LSMEM2, LTA4H, LTC4S, LURAP1L, LY6E, LY6H, LYAR, LYPD6B, LYPD8, LYRM4, LYZ, MAB21L4, MACROD1, MACROH2A2, MAD2L1, MAD2L2, MAF, MAFB, MAGED1, MAGEF1, MAGIX, MAL2, MAP7D3, MAP9, MARCKS, MARCKSL1, MATK, MAZ, MB, MBOAT2, MCM10, MCM2, MCM3, MCM4, MCM5, MCM6, MCM7, MCMBP, MCOLN3, MCUB, MDK, MECOM, MEIS1, MELK, MEP1A, MEP1B, METAP2, MEX3A, MFGE8, MFSD2A, MGAM, MGST1, MID1IP1, MILR1, MIS18A, MIS18BP1, MKI67, MLEC, MLPH, MLXIP, MMS22L, MND1, MNS1, MNT, MPHOSPH6, MPLKIP, MPP3, MRPL1, MRPL11, MRPL18, MRPL51, MRPS27, MRPS6, MRTO4, MS4A10, MSH2, MSH6, MSI1, MSLN, MT1A, MT1B, MT1M, MT1X, MT3, MTDH, MTFP1, MTHFD1, MTHFD2, MTMR6, MTTP, MUC1, MVK, MXD3, MYADM, MYB, MYBL1, MYBL2, MYC, MYCL, MYCN, MYL11, MYL4, MYL9, MYLIP, MYO10, MYO1B, MYOF, MYOM1, MYOZ3, MZT1, MZT2A, MZT2B, NAA25, NAA38, NACA, NANOS3, NANS, NAP1L1, NASP, NAT8, NAV2, NBEA, NBEAL1, NBPF14, NBPF19, NCAPD2, NCAPD3, NCAPG, NCAPH, NCKAP5, NCKAP5L, NCOA7, NDC80, NDRG2, NDUFAF2, NDUFAF8, NDUFC2, NEGR1, NEK2, NEK8, NENF, NEURL1, NEUROD1, NFIA, NFKBIA, NHP2, NIBAN1, NIPSNAP1, NIPSNAP2, NKX2-2, NLRP1, NME1, NME2, NME4, NMU, NOA1, NOB1, NOLC1, NONO, NOP16, NOP56, NOP58, NOS2, NOTCH1, NOTCH2, NOVA1, NPDC1, NPL, NPM1, NPM2, NPTX2, NPTXR, NPW, NPY1R, NR0B2, NR4A1, NR4A2, NRM, NSA2, NSD2, NTN1, NTN4, NTS, NUAK1, NUBPL, NUCB2, NUCKS1, NUCLEOLIN, NUDCD2, NUDT1, NUDT21, NUDT6, NUF2, NUP155, NUP210, NUP58, NUPR1, NUPR2, NUSAP1, ODC1, ODF2L, OIP5, OLA1, OLFM4, OLFML3, ONECUT3, OR51E1, ORC6, OSTC, OTOP2, OTULINL, OVOL1, OXA1L, OXCT1, PA2G4, PABPC1, PABPN1, PAFAH1B3, PAICS, PALLD, PALM3, PAQR3, PARP1, PARPBP, PAX6, PBK, PBRM1, PBX1, PCDH20, PCK1, PCLAF, PCNA, PCSK1, PCSK1N, PCSK2, PCSK9, PDCD1, PDE4A, PDE5A, PDE8B, PDIA2, PDIA6, PDK4, PDLIM4, PDZK1IP1, PELI3, PELP1, PEPD, PER2, PFDN4, PGAM2, PGAP1, PHACTR3, PHB1, PHEX, PHF19, PHF6, PHKG1, PHLDA1, PHLDA2, PHLDB2, PI3, PIF1, PIGK, PIGR, PIK3CG, PIK3R1, PIMREG, PITHD1, PIWIL2, PKMYT1, PKP2, PKP4, PLA2G10, PLA2G2A, PLAAT1, PLAAT2, PLAGL1, PLCB4, PLCD3, PLCG2, PLCXD2, PLCXD3, PLEKHB1, PLGLB2, PLK1, PLK2, PLK4, PLP2, PLPPR1, PM20D2, PMFBP1, PMP22, PNCK, PNPLA3, POGLUT3, POLD1, POLD2, POLE, POLE2, POLE3, POU2AF3, PPA2, PPIA, PPIF, PPIG, PPIH, PPM1G, PPP1CB, PPP1R14C, PPP1R1A, PPP1R1B, PPP3CA, PRC1, PRDX3, PRDX4, PRIM1, PRKDC, PRMT1, PRNP, PROM1, PROX1, PRPF40A, PRPS2, PRR11, PRRG1, PRSS2, PRUNE2, PSAT1, PSCA, PSIP1, PSMA1, PSMA4, PSMB5, PSMG1, PSRC1, PSTPIP1, PSTPIP2, PTCH2, PTDSS1, PTGER2, PTGER3, PTGES3, PTMA, PTP4A3, PTPRN, PTPRN2, PTPRO, PTPRR, PTTG1, PYCR1, PYURF, QDPR, QPCT, QPCTL, QSOX1, RAB13, RAB15, RAB26, RAB27A, RAB31, RAB3B, RAB3C, RAB4A, RABGGTB, RACGAP1, RACK1, RAD21, RAD51AP1, RAMP1, RAN, RANBP1, RAP1GAP, RARG, RARRES1, RARRES2, RASD1, RASGRF2, RASGRP1, RASGRP2, RASL10B, RASSF9, RBBP4, RBBP7, RBL1, RBM3, RBMX, RBP2, RCC1, RCC2, RCN1, RCN2, RECQL4, REEP4, REG1A, REG1B, REG3A, REG3G, REG4, REP15, REPIN1, RETNLB, REXO2, RFC1, RFC2, RFC3, RFC4, RFX3, RFX6, RGCC, RGMB, RGS10, RGS13, RGS16, RGS2, RHNO1, RHOB, RHOBTB1, RHOBTB3, RHOV, RIIAD1, RIMBP2, RMI2, RNASE1, RNASEH2A, RNASEH2B, RND3, RNF130, RNF145, RNF157, RNF183, RNF186, RNF43, ROBO2, ROBO3, ROR1, RPA2, RPA3, RPIA, RPL10, RPL10A, RPL11, RPL12, RPL13, RPL13A, RPL14, RPL15, RPL17, RPL18, RPL18A, RPL19, RPL21, RPL22, RPL22L1, RPL23, RPL23A, RPL24, RPL26, RPL27, RPL27A, RPL28, RPL3, RPL30, RPL31, RPL32, RPL34, RPL35, RPL35A, RPL36, RPL36A, RPL37, RPL37A, RPL38, RPL39, RPL39L, RPL4, RPL5, RPL6, RPL7, RPL7A, RPL8, RPL9, RPLP0, RPLP1, RPLP2, RPN2, RPRML, RPS10, RPS11, RPS12, RPS13, RPS14, RPS15, RPS15A, RPS16, RPS17, RPS18, RPS19, RPS2, RPS20, RPS21, RPS23, RPS24, RPS25, RPS27A, RPS28, RPS29, RPS3, RPS3A, RPS4X, RPS4Y1, RPS5, RPS6, RPS6KA3, RPS7, RPS8, RPS9, RPSA, RRAD, RRM1, RRM2, RRP12, RRP15, RSL1D1, RSL24D1, RTBDN, RTKN2, RTN1, RUMY4, RUNDC3A, RUNDC3B, RUNX1T1, S100A1, S100P, SAA1, SAAL1, SAC3D1, SACK1D, SAE1, SAMD11, SAMD5, SAMD9, SAMD9L, SAP30, SAPCD2, SASS6, SCD, SCD5, SCG2, SCG3, SCG5, SCGB2A1, SCGN, SCN1B, SCN3A, SCNN1A, SCT, SCUBE2, SDC2, SEC11C, SEC14L5, SELENOM, SELENOP, SELENOW, SEMA4A, SERBP1, SERINC5, SERPINA1, SERPINA6, SERPINA7, SERPINB1, SERPINB5, SERTAD4, SET, SEZ6L2, SFPQ, SGK1, SGO1, SGO2, SH2D1B, SH2D6, SHC2, SHMT2, SI, SIVA1, SKA2, SKA3, SKP2, SLBP, SLC10A2, SLC12A2, SLC12A5, SLC15A1, SLC16A2, SLC18A1, SLC1A5, SLC20A1, SLC23A1, SLC26A3, SLC27A3, SLC28A2, SLC29A4, SLC2A10, SLC2A5, SLC34A3, SLC35E4, SLC38A1, SLC38A11, SLC38A5, SLC39A8, SLC43A2, SLC44A1, SLC44A3, SLC46A1, SLC5A1, SLC6A19, SLC6A8, SLC7A2, SLC7A7, SLC7A9, SLC9A7, SLFN12, SLPI, SLX4, SMAD9, SMAGP, SMARCC1, SMC1A, SMC2, SMC3, SMC4, SMIM14, SMIM3, SMIM30, SMOC2, SMTN, SNAP25, SNORC, SNRPA, SNRPB, SNRPD1, SNRPD2, SNRPE, SNRPF, SNRPG, SNRPN, SOAT2, SOCS1, SORBS1, SORBS2, SORD, SOX4, SOX9, SPART, SPATC1L, SPATS2, SPC24, SPC25, SPDEF, SPDL1, SPIB, SPINK1, SPINK4, SPOCK2, SPRY2, SRGAP2B, SRM, SRP72, SRP9, SRPK1, SRSF10, SRSF3, SRSF9, SSB, SSBP4, SSR1, SSR3, SSRP1, SST, SSTR2, ST13, ST6GALNAC1, ST6GALNAC4, STARD10, STARD9, STMN1, STMN2, STRAP, STXBP1, SUCLG2, SULT1E1, SULT2A1, SUMO2, SUPT16H, SUSD2, SUSD3, SUZ12, SVIP, SYCE1L, SYCP3, SYNCRIP, SYNE2, SYP, SYPL1, SYT13, SYTL2, SYTL5, TAC1, TACC1, TACC3, TAF1D, TANGO6, TAS1R3, TBL1XR1, TCEA3, TCEAL1, TCEAL3, TCEAL4, TCEAL8, TCEAL9, TCF19, TCF7, TCIM, TCN2, TCOF1, TENT5A, TENT5C, TERF1, TESC, TFAM, TFCP2L1, TFDP1, TFF1, TFF3, TFPI, TFPI2, TFRC, TGFBI, TGIF1, TGM3, THBD, THOC3, THRAP3, TICRR, TIMELESS, TIMP1, TIMP3, TIPE1, TK1, TKT, TLE2, TLE4, TM4SF1, TM4SF20, TM4SF4, TM9SF3, TMA16, TMED2, TMED3, TMEFF2, TMEM107, TMEM123, TMEM14B, TMEM150C, TMEM230, TMEM35A, TMEM61, TMEM63A, TMEM97, TMIGD1, TMPO, TMPRSS15, TMSB15A, TNFAIP3, TNFSF13B, TNNT2, TOB1, TOMM22, TOMM40, TOP1MT, TOP2A, TOP2B, TOPBP1, TOX, TP53, TP53BP1, TP53INP1, TPD52, TPD52L1, TPH1, TPM4, TPPP3, TPSG1, TPX2, TRA2A, TRA2B, TRABD2A, TRAF5, TRAP1, TRIB1, TRIB3, TRIM28, TRIM31, TRIM37, TRIM50, TRIM54, TRIM72, TRIP13, TRIP6, TRMT112, TRNP1, TROAP, TSACC, TSC22D3, TSHZ2, TSPAN13, TSPAN8, TTC3, TTK, TTR, TUBA1A, TUBA1B, TUBB, TUBB2B, TUBB4B, TUSC3, TXNIP, TXNRD3, TYMS, UBD, UBE2C, UBE2E1, UBE2I, UBE2S, UBE2T, UBR7, UCN3, UCP2, UGT2B15, UGT2B7, UHRF1, UNG, UPF3A, UPK3A, UQCRH, USP1, USP18, USP31, VGF, VIM, VNN1, VRK1, VSIG2, VSTM2L, VWA3B, VWA5B2, WDHD1, WDR54, WDR76, WDR97, WEE1, WFDC2, WLS, XPO1, YBX1, YBX2, YBX3, YEATS4, YWHAE, YWHAQ, ZBTB38, ZCCHC2, ZCRB1, ZCWPW2, ZFAT, ZFHX3, ZFP30, ZFP36L1, ZFP36L2, ZFP90, ZG16, ZG16B, ZKSCAN1, ZNF148, ZNF22, ZNF225, ZNF280B, ZNF296, ZNF331, ZNF367, ZNF443, ZNF503, ZNF543, ZNF624, ZNF684, ZNF703, ZNF814, ZNF860, ZWILCH, ZWINT
